Gene lists read by software from the paper's tables and supplementary files (Rummagene). Names were converted to human gene symbols, whatever the organism studied; row order is not kept.

Genes (21): ACOXL, ATXN2, BPIFB3, CD96, CHIT1, CIITA, CLEC16A, DEFB1, DMBT1, ERBB3, GBP4, HFE, HLA-A, HLA-DMB, LTF, MICA, MIF, PMS2, PRDX5, PTPN22, RAET1L
Column: medicina-61-00409.nxml-Table_2-Gene

Genes (27): ACOXL, ASAH1, ATXN2, BPIFB3, CD96, CHIT1, CIITA, CLEC16A, CTSG, DEFB1, DMBT1, ERBB3, GBP4, GC, HFE, HLA-A, HLA-DMB, LTF, MICA, MIF, PMS2, PRDX5, PTPN22, RAET1L, TBXT, TEAD1, TG
Column: medicina-61-00409.nxml-Table_3-Gene

Paper: PMC11943738
